Paper: PMC13784709
Source: Rummagene, which extracts columns of genes from supplementary tables. Genes are given as human symbols even where the study used another organism, and not in the table's order.

Column: pgen.1012377.s003.xlsx-Table_S2-Unnamed_1; pgen.1012377.s008.xlsx-Table_S7-Unnamed_2
Genes (465): SPINK5, MATN3, LHPP, WFIKKN2, ICAM2, LYPD8, PDZD2, AMIGO2, CLEC10A, CRISP3, PNLIPRP1, AFAP1, ALPI, ACY3, ACP6, PRSS53, BTC, KLK1, CD14, CPQ, CLEC5A, CD36, PGD, LRP1, SPINK4, ABO, TNFRSF10A, MME, SERPINA7, PEBP4, SCRG1, SIGLEC7, FCRL6, APIP, FAM3B, TBC1D13, FCRLB, NPL, CHL1, MAP7D2, CD8A, FBLN2, DNAJC17, IAH1, LRPAP1, CRB2, SLAMF8, NUDT2, COL3A1, TREH, SBSN, CCL25, PVALB, HBZ, PXDNL, PCSK9, ADAMTS8, CLEC12A, SH3BP5, RNASE3, CCN4, SIRPA, GGT5, CCL15, CRYGD, CD200R1, CBLN2, VNN2, SUSD5, PON1, GCHFR, ADAMTS15, LRIG1, LILRB4, PILRB, MYOC, PRSS27, KIR3DL1, PINLYP, IL18R1, APOBR, IGFBPL1, EIF2D, AHSG, SAT2, FOLR3, PNP, IL6R, HPGDS, IGFL3, CCDC13, CNTNAP2, LAMP2, CD33, GBP4, NPTXR, CRISP2, LGALS3, KLK12, PLAU, CCL3, IL23R, CA5A, MDGA1, FGFR4, HSD17B14, CLEC7A, C2CD4C, SIGLEC9, F12, LPO, CCL11, GBA3, CA6, SSC4D, PGLYRP2, SIGLEC5, DPEP2, VSIG10, CD70, IL1R2, SACK1F, C5, SELE, ARHGEF5, FCAR, PRR4, GALNT10, MAPKAPK2, FCN2, NCAM2, AAMDC, CD6, SERPINI2, ASGR2, LECT2, HS3ST3B1, CLSTN3, ENPP5, PAEP, RNASE10, PLB1, MUC7, CPA4, PRPH, KLRD1, CD276, VEGFA, FCRL2, MRI1, ENG, PSG1, PI16, CXCL11, PNLIPRP2, NAAA, MICALL2, SH3PXD2B, HLA-A, CPN2, DEFB1, SNCG, CPM, CD300LF, PRG3, VSTM4, OXT, PCDH17, AKAP13, OBP2B, CD80, IFI30, BTN1A1, CD4, HEPH, PZP, SERPINA12, APRT, RBKS, EDA2R, CHIT1, ANXA11, ITIH3, RETN, ANGPTL4, CTSW, MUC20, LCP1, GNLY, AFM, BPIFA2, CAST, C1QTNF9, IL1RAP, CDHR5, TOR1AIP1, DPEP1, TF, PGLYRP3, TIE1, TCN1, KLKB1, KYAT1, SPAG1, CCL24, GCNT1, DPP7, RAP1GAP, GSTT2B, VSTM1, FAS, PHYKPL, IL5RA, SERPINB8, CNTN3, VMO1, PM20D1, CFHR4, C1S, CLSTN2, CST5, MOG, ITGAL, PECR, UPB1, SIGLEC10, BST1, CA3, SPINK7, LCN15, LRRC37A2, IL36R, MMP3, PCSK7, FGF2, VNN1, LAYN, CXCL5, SCPEP1, FCGR2A, APOM, APOL1, SCARF1, PTPRC, INSL4, MBL2, ANGPTL3, TRIM47, PLXDC2, PROC, SPINK2, COLEC12, ATRAID, ADAM8, PCOLCE, FBLN7, PRRT3, ADH1B, PROSER3, CSTB, F3, FRZB, ERBB4, PDCD6, FCRL5, MUC1, CLU, GC, EPPK1, CD164L2, XPNPEP2, SMOC1, CD7, TLR3, PRAP1, CLC, GM2A, DTD1, CEACAM1, MLN, PGLYRP4, PAPPA, SGSH, CDSN, MIA, SERPINA9, GALNT5, ACE, CAPG, ECHDC3, LEFTY2, LRFN2, TPP1, GLRX, IL13RA1, SPINT3, DDC, CEACAM20, KLK15, LILRA6, C16orf89, SHMT1, MEP1B, APOF, PIK3AP1, CTSH, LAIR1, ADGRG2, PTX3, GPC5, CD109, OSMR, IL32, GHR, LRP11, HBQ1, CYB5R2, CTBS, SUSD2, PVR, OAF, LRG1, FAM3D, HGFAC, NT5E, ADGRB3, DBH, LILRA2, TPMT, F7, PCDHB15, SPARCL1, COL28A1, CLEC6A, PON2, TNFRSF10B, IL17RB, AOC3, TTF2, CHI3L1, CSF2RB, ABHD14B, KIRREL2, CLEC4D, CXCL16, ASAH2, MMAB, NEK3, TSPAN8, CGREF1, PSCA, SPACA5, CFH, CLUL1, PBLD, SERPINA5, TOP1, IFNGR2, RINT1, IL33R, PLEKHD1, CEACAM8, LAMP1, SAA4, CD300C, SMPDL3A, REG3G, CST7, WFDC12, CRELD1, ITPA, TNXB, SUMF2, CLEC4C, GAL, TPSAB1, PDGFRB, AIF1, FUCA1, IGSF3, COL2A1, LRRN1, PLTP, SCN4B, DKKL1, PILRA, PTGR1, GASK1A, IDS, CCL8, IL17RA, LAMB1, ENPP1, CDH6, CCL18, CFHR5, CPXM2, KLB, CEACAM21, CDH5, SFTPD, MUC2, SIL1, CSF3R, RFC4, APBB1IP, HDDC2, CHGB, CSPG4, OLFM4, LILRB5, ENPP7, NQO1, CCL16, COL24A1, BGLAP, CD86, ANXA4, MAN2B2, FCRL3, PRAM1, CFI, ANG, ITIH4, RENBP, HDGF, SIRPB1, CD302, SCLY, LRRC75A, TREM2, SPP1, IL7R, VTCN1, ERN1, GPR37, CCL23, KLRK1, LGALS9, PADI4, GP2, LPL, TNN, MSMB, FGF5, FUT1, CNTN1, ZP3, PRG2, FCGR2B, LY75, LBP, MMRN2, TXNDC15, ICAM5, CXCL6, MST1, LCK, FUT8, ENTPD5, PON3, TMEM132A, QPCT, CFHR2, ADA2

Column: pgen.1012377.s004.xlsx-Table_S3-Unnamed_1
Genes (942): PNLIP, ADGRD1, C9, TNFSF10, CRTAM, ORM1, ANG, PCDH12, LEPR, LRIG1, ECM1, LY75, ROBO4, TACSTD2, CRYGD, CD101, CLEC4A, COLEC12, PEPD, SPINK6, PPCDC, COL24A1, GGACT, TCOF1, RBP5, GLIPR1, ITIH1, TNFRSF1B, PLA2G1B, CDH23, PDZD2, ABHD14B, PI3, NT5C, THTPA, CR1, CD14, CPXM1, LUZP2, DBH, CSF1R, IGFBP3, CGB5, WFDC1, REG3G, GFRAL, MAPKAPK2, SPESP1, MME, LGALS8, FGFBP2, BRSK2, CDH5, ADAM15, ECHS1, CLEC12A, SPON1, LGALS3, RNASE3, DCBLD2, MANSC4, EDIL3, SORCS2, SGSH, PRSS2, ITPRIP, KIR2DS4, ERBB4, ERN1, GSTA1, NRCAM, COQ7, PCDH17, IL33R, NID2, AGER, IFI30, ANXA4, ARSA, TMPRSS5, S100A4, ACYP1, AHNAK2, CBLN4, MICALL2, VWC2, CD48, PLAU, IL18, CD164L2, CRHBP, HBZ, CD36, CSF2RB, BLMH, MOCS2, IL4R, PRAP1, CCL2, FGL1, ICAM1, ADAMTS8, ALPI, APOL1, TPK1, CXCL17, FBLN2, EFHD1, CLSTN3, LEFTY2, PLB1, ITIH4, NOTCH1, GIMAP7, AHNAK, A1BG, FCRL5, ENTPD2, PRG3, CDH17, CFHR5, SEPTIN9, ARSB, CPE, KAZALD1, IL16, FCRL3, NAPRT, COL28A1, CEACAM1, SORT1, ADAMTSL5, SPOCK1, IQGAP2, CYB5R2, C1S, OSMR, SUMF2, ISM1, DTD1, CD7, SLITRK6, PROC, RAB6A, CELSR2, SIGLEC10, SMPDL3A, MMP13, ALPP, IGSF3, EPPK1, BMPER, IDO1, SBSN, CD2AP, TNN, PPL, PON1, SIGLEC6, ECHDC3, TOP1, FCGR2B, CCL15, EGFL7, ERP44, LAMP1, CA4, ERMAP, C7, APOF, KLK12, FGFBP3, KLK8, NPY, LY9, FGF2, LRP11, LCP1, ASS1, CTSZ, CA14, APOM, MATN3, SETMAR, PLAUR, PVR, FLT4, MMP9, KLK1, SAT2, ITGAL, GPR158, CRISP3, TNFRSF10C, CCL18, CEACAM8, PTGR1, LPL, CUZD1, IL1RAP, THOP1, HS3ST3B1, GCNT1, APOE, MERTK, THBS2, LGALS3BP, GC, SERPINA11, SERPINA12, CD109, TSPAN8, ADGRE1, LILRA5, GPC5, DKK1, ASGR2, NPTX2, EPS8L2, GASK1A, MFAP5, FRZB, FAP, TCN2, RBKS, PAXX, XCL1, ARHGEF10, LRG1, SELE, ENTPD5, DSC2, APOC1, GAMT, QPCT, PRR4, MAMDC2, APOD, CSPG4, TNR, CLU, PRG2, CD300C, KEL, COCH, SMOC1, TFPI2, TCTN3, CPA4, PINLYP, CPM, TMPRSS15, GNLY, SIGLEC7, VSIR, PROCR, ENPP7, MRI1, DLL1, GALNT5, CCL16, CLEC4C, PECR, GZMB, AOC3, SLURP1, CHL1, NPTXR, SIL1, WFDC12, PBLD, MBL2, CTSL, SORD, ANGPTL3, PDGFRA, ACY3, BCAM, CRNN, CA6, LAYN, ALDH1A1, TLR3, PSTPIP2, CPA2, PPM1F, C8B, GGT5, IL17RA, SWAP70, SFTPD, TOR1AIP1, DCTPP1, ADAMTS15, AMN, SH3BP1, FAM3B, TAFA5, CD300E, LILRB2, SPP1, SCARF1, SNX15, FCRL2, FAM3D, OCLN, IL31RA, LECT2, CTSF, FCRL1, CDH1, CNTN4, EGLN1, SUSD5, EHBP1, RTN4R, FUCA1, CGB8, PM20D1, NOTCH3, MICB, F12, LCN15, PHYKPL, ULBP2, AFAP1, TYRO3, LRRN1, MMP12, KLRK1, IDI2, ENTPD6, PRSS53, VTCN1, TGOLN2, CD300A, PIGR, HSBP1, CFHR2, SPRR3, CSF3R, RNASE10, SERPINI1, SUSD4, SHISA5, F11, HDGF, CCL14, AMPD3, ICOSLG, MSR1, DHRS4L2, SEZ6L, GALNT3, SDCCAG8, CTSD, GNPDA2, CFI, CD70, NMNAT1, GPHA2, VNN1, DDAH1, SLAMF7, MMP10, CREG1, AGT, CXCL11, IL12RB1, BST1, COMP, LILRB4, ALDH3A1, CTRL, CD200R1, GSTT2B, CNTN5, ASAH2, CXCL16, CGREF1, KIR3DL1, CAPS, LRRC37A2, VIT, IGFBPL1, ROR1, LILRB1, CCN4, LRRC25, IL12B, ATRN, PNLIPRP1, C1QTNF5, ACY1, CPQ, IL27, PCOLCE, NMI, TTF2, IL15RA, CD274, FAM20A, OBP2B, SERPIND1, SPINK5, RNASEH2A, VCAM1, LAIR2, DSCAM, CEACAM21, ACVRL1, NADK, CD160, TNFRSF10A, FGFR4, OXT, CDCP1, GSTA3, CST1, SIRPA, CHIT1, ATRAID, COL3A1, IL18BP, KYAT1, CD38, GPR37, FCER2, CHMP6, BPIFB1, IL10RB, TNC, CPPED1, AMIGO2, CNDP1, HRG, ANPEP, LYPD3, TNXB, CBLIF, LIPF, DPEP1, CHI3L1, PYDC1, CD33, VMO1, PON2, CA1, SCN4B, OSCAR, ABO, TRIM58, MAN2B2, WASF1, SELL, CRYM, ICAM5, PON3, INHBC, CCL26, NXPH3, MCAM, IGF2R, LILRB5, LSP1, ARG1, SCLY, CTSB, PRTG, CSTB, VCAN, TPP1, NAAA, WFIKKN2, FNDC1, SPINT1, PENK, DDR1, CAT, CD244, LILRA2, NPL, GALNT10, PPP1R14A, SCGN, NCR1, HSPB1, RELT, ANGPTL1, PLA2G10, GSR, EDAR, FCGR3B, GRHPR, CLSTN2, CCL24, KLK4, TDRKH, COMT, QDPR, PTPRH, PTX3, CPVL, CLEC1A, TIMD4, TNFAIP2, TP53I3, MMP3, ACP6, GRIK2, MRC1, ZP3, AGRP, IL5RA, MIA, ADAMTSL4, ITGB6, SSC4D, CILP, CRISP2, AOC1, IL6ST, CLEC10A, IDUA, IFNAR1, CCL8, CRYBB2, CYTH3, GALNT2, PRND, FUT8, CES2, HEPACAM2, TIE1, TTR, CDHR5, CXCL5, PER3, MDGA1, F3, NOTCH2, LPO, PGLYRP4, KLK13, HNMT, CPXM2, NAGPA, PNLIPRP2, VEGFA, CHGB, CGB3, HSD17B14, ASRGL1, CFH, BTN3A2, CDSN, EBI3, CD8A, DKK4, PROK1, PLXDC2, C1R, SFTPA2, EXTL1, TLR1, CCL11, SPARCL1, ITGA2, TNFSF13, CLMP, ENG, IL1RN, RETN, CD4, KDR, BOLA1, MSMB, DPEP2, SCARA5, PGD, PDCD6, MMP1, ENPP5, LPA, IL17RB, PCSK9, IGSF21, HPGDS, ASAH1, ADGRB3, FCN1, NEO1, LTBP3, SIAE, QSOX1, PXN, UPB1, PTS, MST1, KLRD1, BCAT1, ARNT, HDDC2, LRFN2, CLPS, HBQ1, EGFLAM, GM2A, CXCL1, IL22RA1, CDON, FCN2, NCAM2, MFGE8, IFNLR1, CD6, SERPINA9, LHPP, ENO2, FUT5, EDDM3B, FLRT2, TFF2, OLFM4, SMOC2, CNTN2, IL32, CEP112, MUC2, ACHE, CTSH, CDA, PCSK7, COL18A1, UMOD, NCAM1, BST2, PCDHB15, S100A3, DAPK2, LGALS9, PTPRB, CD27, KLK14, TNFRSF10B, F13B, KIR2DL2, CAPG, CFC1, MEGF11, CASP7, KLK10, CCL25, CPB2, SIGLEC1, ESYT2, CRELD2, PRCP, DPT, TMEM132A, KLKB1, GGT1, PAM, SERPINA4, MYOC, CRH, AXL, NCR3LG1, UROD, KHK, ITPA, TPSAB1, ADH1B, SIGLEC9, TF, IL6R, BTC, CALCB, VSIG10, CES1, CLEC5A, NPHS1, ZBTB16, IL1R2, F7, IL18R1, REG4, PSCA, FOLR2, VASN, DDC, WFIKKN1, MUC16, PLA2G7, PLA2G2A, LGALS7B, TPMT, PVALB, MEP1B, AMY2A, CYTL1, AGRN, KLK7, SCPEP1, PDCD1LG2, PRSS27, CA5A, ADGRE5, PLXNB2, NPTX1, IL34, KIR2DL3, LILRA6, SMPD1, CLUL1, MTSS2, C1QL2, LRPAP1, DKKL1, APOBR, DRC8, CLEC11A, GGH, PZP, CDNF, TBC1D17, PIK3IP1, ICAM3, GPIHBP1, FCGR2A, PTPRC, MDK, IL36R, GFRA2, CLGN, RBP7, GZMH, ENPP6, GPA33, CCL23, CD55, SLAMF6, SERPINA5, B4GAT1, DLK1, CD177, PDGFRB, ADA2, ADAM8, PCDH9, SPINK2, SNCG, IL12A, TEK, KLK15, PAMR1, TXNDC15, DKK3, PGLYRP2, SPINK1, HSDL2, SLC39A5, CD80, CTRC, CTBS, DPP7, GLO1, NPC2, ADAM23, IL7R, NT5E, PXDNL, CTSV, IFNGR2, C1QTNF9, TGFBI, PSG1, SERPINB8, PILRB, AMY2B, HRC, CD302, BTD, APEX1, SPINT3, C4BPB, DCXR, ANXA2, GPD1, CD1C, PRTN3, GLRX, P4HB, GDF2, GBP4, SAA4, FETUB, CPOX, HAVCR1, CD163, PDE5A, CTSE, RGMA, CLEC6A, SSC5D, CKMT1A, PEAR1, PLTP, AARSD1, CD58, RARRES1, AAMDC, GP2, IL19, PTGDS, CCS, BPIFA2, MILR1, ADGRE2, PTPRM, LYPD8, MSLN, PAEP, APRT, CRELD1, LGALS7, CNTN1, LYZL2, MOG, CNTN3, THY1, MARCO, BCHE, TOMM20, SCGB1A1, CD300LF, COL2A1, CELA3A, CEACAM5, SUSD2, HGFAC, FCRLB, FOLR3, PMVK, SELPLG, CTSS, ITIH3, SDK2, CD300LG, CDH6, EPCAM, FAM171B, INSL4, LY6D, NFASC, CRTAC1, MELTF, GLB1, VNN2, MICA, SLAMF8, CD93, SIGLEC8, KLRB1, CCL22, ARHGEF5, CD46, LTA, SIGLEC5, ATF2, AFP, PADI4, NID1, CD207, CD248, PILRA, PI16, HMCN2, LBP, MLN, IL2RA, LAMB1, OGN, NINJ1, DYNLT1, PECAM1, SEZ6L2, MMP8, NUDT2, B3GNT7, FCRL6, SERPINI2, TCN1, NUCB2, EPHA4, S100P, LDLR, ADM, CD79B, GPNMB, FAS, ERBB2, FCAMR, CKMT1B, ART3, KLB, CD209, C1RL, SERPINH1, PSAPL1, GHR, PNMA1, CST5, CCN3, ICAM2, LRP1, BPIFB2, FGF5, GRN, SNAP25, SPAG1, SFTPA1, ADAM22, CFB, IMMT, TNFRSF19, CLEC4M, RILP, AKR7L, MNDA, GAS6, CFHR4, PRRT3, AHSP, TREH, AHSG, FUT3, CCL7, PIK3AP1, TCL1A, CD86, ACE

Column: pgen.1012377.s005.xlsx-Table_S4-Unnamed_3
Genes (125): KLK12, HBZ, CA6, ACE, SSC4D, CLEC4C, HSD17B14, OBP2B, KLK15, PCSK9, SELE, IL33R, XPNPEP2, DEFB1, VSTM4, SH3PXD2B, CD164L2, CFHR4, BTC, KLRD1, TCN1, CD7, SCN4B, SPACA5, TLR3, GASK1A, ANXA4, TNXB, SPARCL1, SACK1F, LILRA2, FAM3D, C1QTNF9, IGFBPL1, CNTN3, SIL1, SMPDL3A, GPR37, RENBP, IL36R, SPINK5, SAA4, ABO, FAS, CFH, DPEP2, FGFR4, CLEC7A, DKKL1, SPINT3, TREH, LHPP, CD33, SFTPD, FGF5, FOLR3, LCN15, PDCD6, ERN1, ICAM2, LECT2, GSTT2B, PROC, GALNT10, GBA3, ANG, ANGPTL4, HDGF, MBL2, FUT1, GALNT5, GP2, RINT1, EDA2R, TMEM132A, PLEKHD1, SIGLEC10, IFNGR2, IL18R1, CD4, CHGB, CCL16, RFC4, MST1, CST7, ARHGEF5, SPAG1, HLA-A, MMRN2, PNLIPRP2, GM2A, COL2A1, TF, DTD1, PRG3, LPO, CEACAM8, PLXDC2, SIGLEC9, CNTNAP2, IL6R, SIGLEC5, FCRLB, CD109, SAT2, LRP11, GC, IL1R2, TNN, PRSS53, FUCA1, CCL23, IGFL3, HS3ST3B1, PVALB, RNASE10, CHI3L1, LYPD8, CD14, PRR4, ECHDC3, ICAM5, ADGRG2, LGALS9, FBLN2

Column: pgen.1012377.s006.xlsx-Table_S5-Unnamed_3
Genes (60): LPL, TIE1, FCRL5, SLAMF8, LILRB5, IGSF3, APOM, ATRAID, IL33R, KLK12, FCRL2, PGLYRP3, CLC, HBQ1, TPSAB1, KLK1, F7, CD36, AIF1, FCRL6, SPINT3, MST1, ABO, FUCA1, HLA-A, FCRLB, SIRPB1, HBZ, PLTP, SERPINA5, PVR, IL5RA, ALPI, PCSK9, PIK3AP1, MUC2, CEACAM1, MOG, SERPINI2, SMOC1, ANGPTL4, DPEP2, LPO, PROC, GP2, CDH5, PGLYRP4, APBB1IP, ITIH4, FCGR2A, HDGF, ENG, TF, OBP2B, IL6R, ADH1B, FUT8, CD109, FCRL3, PRSS27

Column: pgen.1012377.s010.xlsx-Table_S9-Table_S9_Sensitivity_analyses_for_the_14_proteins_prioritized_putatively_causal_for_HbF_levels; pgen.1012377.s012.pdf-7-Unnamed_0
Genes (14): ALPP, FRZB, PCDH9, CLEC5A, ENPP5, GAL, ZP3, VSTM1, NAAA, FCRL2, LBP, CFHR2, PTX3, HBZ

Column: pgen.1012377.s011.xlsx-Table_S10-Table_S10_Mendelian_randomization_MR_results_for_the_five_of_the_11_prioritized_proteins_available_in_the_ARIC_cohort_for_fetal_hemoglobin_HbF_levels
Genes (5): ENPP5, ALPP, FRZB, CFHR2, PTX3

Column: pgen.1012377.s012.pdf-6-Unnamed_1
Genes (6): PON3, APOL1, MSMB, GALNT2, HSDL2, PTPRH
